Paper: PMC9133299
Source: Rummagene, which extracts columns of genes from supplementary tables. Genes are given as human symbols even where the study used another organism, and not in the table's order.

Column: 12672_2022_496_MOESM3_ESM.xlsx-Sheet1-Query
Caption: Supplementary file 3 (XLSX 42 KB) Supplementary table 1. A total of 502 PPL expression correlated essential genes were identified from Linkedomics
Genes (488): HAPSTR1, ABHD2, KLF5, ARHGEF10L, PGAP6, GREM2, CLEC16A, ADGRF1, CREBRF, ABCA2, UNKL, SPEG, RAB11FIP5, MFGE8, AHNAK2, UNC5B, BTBD19, SLC16A5, CHD6, MBNL2, ASIC2, TMBIM1, SHISA9, BCL9L, PTPRU, LTBP3, DHFR2, ITGB4, CUEDC1, SUN2, KATNIP, SH3BP4, APOB, RASAL2, MYO1D, LRRFIP1, DCBLD2, FHIP1A, ADCY9, PER3, RIPOR1, CLIC3, MISP, CNNM3, LIPK, ADAMTSL3, PARD3B, BEAN1, DLG5, CGN, CD109, FLNA, FOXJ2, LAMA5, FLNB, LAMC2, CTIF, PRR12, RAB40C, MARVELD1, CMIP, ACTN4, SIDT2, ITPR3, DGKA, NLRX1, ETV1, HDAC7, PLEKHM1, PCMTD1, FKBP9, PRDM2, CCDC9B, BLTP2, CDK14, ELFN2, EPN2, PLCH2, RPS6KA2, VPS13D, ZBTB7A, INO80, APBB2, KIF1C, EGFR, RAPGEF2, GPC1, LRP1, UPK1B, C6orf132, FAM234A, TTC7A, CTNND1, SCEL, ABCA3, MAFK, MICALL1, DTX4, PLEKHN1, SPEN, MLLT6, CDC42BPG, AJUBA, OSBPL5, ZC3H13, TK2, NR2F1, PITPNM3, TRIM29, EVC, TNRC18, CNOT12, PLEKHG5, NACC2, PDGFB, GLYR1, BAIAP2, SLC35E2B, NBEAL2, CREB3L2, TMCC3, LATS2, NDST1, KMT2A, SUFU, SUSD6, RNPEPL1, EPB41L1, AFDN, MYH14, ARHGAP35, TMEM139, VSTM2L, MSLN, CLIP1, PMEPA1, AMOTL2, IQSEC1, PARD3, SLC6A12, SLC4A11, MPRIP, FGD4, UBL3, HERC1, WDFY3, KIF1B, SORCS2, TNNT2, RREB1, PTPRF, ZNF319, HIVEP2, MVP, CDC42BPB, PIEZO1, SETD1A, CLSTN1, ZFTA, NBR1, KRT4, KRT80, PXDN, ARID5B, PXN, ARHGAP27, CAVIN1, TBC1D24, SEC14L5, SHROOM3, MINK1, MYT1, ARL4C, AHDC1, PACS1, BLTP1, DNAJC5, MET, FAM20C, ADAMTS14, PPFIBP1, FOXK1, ATP6V0A1, ITPRIPL2, NRIP2, RIPK4, NCKAP5L, CHD2, UBE4B, ZFHX3, TPRG1L, TRIO, CNNM4, DOCK3, TMEM184B, RAB3GAP1, GLIS2, ANXA1, ANKRD11, ZBTB47, HSPG2, AKAP11, CACNA1G, PHLDB1, NIPAL3, FOSL2, NOTCH2, UPK3B, PTPN14, KCTD11, GDPD5, NUMA1, MAML2, TBC1D2, ARHGEF12, MGAT3, PIP5K1C, TGOLN2, ARAP1, FSCN2, MRTFA, DAB2IP, CALD1, SNX33, LTBP2, ACAP3, SEMA3C, SH3PXD2B, CHST15, PLEKHM3, ZNF629, VASN, WNT10A, INAVA, PPL, PLXNB2, ISM1, RASAL1, CYP4F12, USP54, MYCBP2, SASH1, VAV2, TRIL, AHNAK, FTO, PLK2, JADE2, PODXL, ADAMTSL5, SHISAL1, SGPL1, CRAMP1, CLDN9, COL8A2, GPRC5A, WNK1, ZBTB4, FOXO3, MACF1, NFAT5, ALDH3B1, DPP4, ERBB2, SLC12A4, ZC3H4, SRRM2, SRCAP, CLCN7, FLYWCH1, TGM1, GFOD1, NR1D1, GLG1, RUNX1T1, AGAP1, PRICKLE1, PDLIM5, SLC12A6, LMNA, SPTBN2, PDXK, ZBED2, RAB11FIP3, PLA2R1, ARHGAP23, MACC1, RHOF, SH3D19, ROGDI, PLEC, COL16A1, SYT8, SPTAN1, ANXA11, RBFOX2, ERC1, TPO, SSH3, PPP3CA, NBL1, GOLGA2, MARF1, EVPL, TNRC6B, CAV2, CHD3, MTCL2, JPH2, PLEKHA7, ANKRD50, PLXNA1, DAAM1, MEF2D, CRIM1, TSPAN9, KIAA1217, BICD2, CBX6, PHF12, AFAP1, KIFC3, KRT7, IGIP, H6PD, FYCO1, RHBDF1, ADAM10, N4BP3, PLD2, ANKS3, ZHX3, TPCN1, ZNF646, ZNF205, LRCH4, PBXIP1, PLXNB1, IFT140, ASAP2, WNT7A, SPOCK2, GPR153, HMCN1, EPHA2, PALM2AKAP2, SH3BP2, CLDN1, JUP, CYBRD1, CYTH3, PODN, AXIN1, FLII, CDC42EP3, ANXA2, NT5E, NALF1, ADAMTSL4, ITGB8, EPS8L2, TRIM16, ADRA1B, DVL1, ATXN1L, RAI1, TMEM130, CAPN15, ARHGEF17, RUNX1, NPRL3, OLFML2A, LRRC32, TSHZ2, ST6GAL2, TNS3, ABLIM1, SFXN3, CNN2, SNX29, NATD1, CCND1, GPC6, TGM2, XKR4, TET2, PLCD3, FBXL16, ATP9A, FZD1, ASH1L, TRIOBP, EPPK1, SACK1H, GJC2, UBN1, LASP1, ZCCHC14, PLEKHG3, ZDHHC7, NTNG1, SYDE1, CBX7, ZNF500, SPRED3, TNS1, MIDEAS, ZC3H7B, PPP1R13L, MFAP4, MGRN1, ZBTB20, CMTM4, SLC9A2, ELK3, RRBP1, COL8A1, BHLHE41, MN1, MNT, NKD2, BCL2L1, FBRS, AGRN, SPRY1, LAMA3, ACTN1, ASAP3, NCOR1, RIN2, LIF, AKAP13, SSC5D, CNTN1, VCL, TLN1, SVIL, CAPN1, LAMB3, PDPK1, MINDY2, KSR2, BICDL2, TGFBR2, WNT9A, EHD2, PKD1, FRY, PYGB, BAHD1, TMEM127, ALS2CL, KLF13, LMO7, SLC34A3, TIMP3, USP7, EMP1, TRAF7, CACNG4, MYH9, ITGA3, MYO1C, SKI, IKZF2, KRT19, AFF1, ADGRF4, DOCK9, MRTFB, PTPRJ, ZNF469, MAPK8IP3, CELSR2, NCOR2, WWC2, CAPN2, EP300, FAM180A, PSKH1, FSTL3, RBMS2, EZH1, C1orf116, TOM1L2, ZKSCAN1, CREBBP, PNPLA2
